Gene lists read by software from the paper's tables and supplementary files (Rummagene). Names were converted to human gene symbols, whatever the organism studied; row order is not kept.

Genes (9): MT-CO3 MT-ND6 MT-ATP6 MT-ND3 MT-ND4 MT-ND4L MT-ND5 MT-ND2 MT-CYB
Column: v1.xml-Table_1-Unnamed_0

Paper: PMC4340545
